Source: Rummagene, which extracts columns of genes from supplementary tables. Genes are given as human symbols even where the study used another organism, and not in the table's order.

Genes (9): ASXL1, ASXL2, ATM, ATRX, AXL, BCOR, BCORL1, BIRC3, BRAF
Column: pone.0282546.s001.docx-0-ABL1
Caption: in 19 clonal hematopoiesis studies (see Supplementary Materials and methods and S1 Table in **S1 File**)  (DOCX)  Click here for additional data file

Genes (9): CALR, CARD11, CBL, CBLB, CEBPA, CREBBP, CUX1, DNMT3A, EP300
Column: pone.0282546.s001.docx-0-BRCC3
Caption: in 19 clonal hematopoiesis studies (see Supplementary Materials and methods and S1 Table in **S1 File**)  (DOCX)  Click here for additional data file

Genes (9): EZH2, FBXW7, FLT1, FLT3, FOXP1, GATA2, GNAS, GNB1, H1-2
Column: pone.0282546.s001.docx-0-ETV6
Caption: in 19 clonal hematopoiesis studies (see Supplementary Materials and methods and S1 Table in **S1 File**)  (DOCX)  Click here for additional data file

Genes (8): IDH2, IKZF1, JAK2, JAK3, KDM6A, KIT, KRAS, MPL
Column: pone.0282546.s001.docx-0-IDH1
Caption: in 19 clonal hematopoiesis studies (see Supplementary Materials and methods and S1 Table in **S1 File**)  (DOCX)  Click here for additional data file

Genes (9): NF1, NOTCH1, NOTCH2, NOTCH3, NPM1, NRAS, PAX5, PHF6, PIK3CA
Column: pone.0282546.s001.docx-0-MYD88
Caption: in 19 clonal hematopoiesis studies (see Supplementary Materials and methods and S1 Table in **S1 File**)  (DOCX)  Click here for additional data file

Genes (9): PRDM1, PTPN11, RAD21, RHEB, RICTOR, RIT1, RUNX1, SETBP1, SETD2
Column: pone.0282546.s001.docx-0-PPM1D
Caption: in 19 clonal hematopoiesis studies (see Supplementary Materials and methods and S1 Table in **S1 File**)  (DOCX)  Click here for additional data file

Genes (9): SF1, SF3B1, SH2B3, SMAD4, SMC1A, SMC3, SRSF2, STAG2, STAT3
Column: pone.0282546.s001.docx-0-SETDB1
Caption: in 19 clonal hematopoiesis studies (see Supplementary Materials and methods and S1 Table in **S1 File**)  (DOCX)  Click here for additional data file

Genes (8): TET1, TET2, TNFAIP3, TNFRSF14, TP53, U2AF1, WT1, ZRSR2
Column: pone.0282546.s001.docx-0-SUZ12
Caption: in 19 clonal hematopoiesis studies (see Supplementary Materials and methods and S1 Table in **S1 File**)  (DOCX)  Click here for additional data file

Genes (47): ASXL1, ASXL2, ATM, ATRX, AXL, BCOR, BCORL1, BIRC3, BRAF, BRCC3, CALR, CARD11, CBL, CBLB, CREBBP, CUX1, DNMT3A, EP300, FBXW7, FLT1, GATA2, GNAS, GNB1, JAK2, JAK3, KDM6A, KMT2D, KRAS, NF1, NOTCH1, NOTCH2, NOTCH3, PHF6, PIK3CA, PPM1D, RICTOR, SETBP1, SETD2, SETDB1, SF3B1, SMAD4, SMC1A, STAG2, STAT3, TET2, TP53, ZRSR2
Column: pone.0282546.s003.xlsx-DATA-Unnamed_7
Caption: inspection on Integrative Genomics Viewer. The detailed list of mutations identified is reported in **S2 Table**  Detailed list of CH-mutations identified in our study.(XLSX)  Click here for additional data file

Paper: PMC10781164
